Paper: PMC10259477 (part 1 of 5)
Gene lists read by software from the paper's tables and supplementary files (Rummagene). Names were converted to human gene symbols, whatever the organism studied; row order is not kept.

Column: elife-85970-supp5.xlsx-Full_dataset_correlations-gene_id
Caption: correlation in deaf versus hearing birds than increased correlation (Figure 6F and G and **Supplementary file 5**)  Differential correlation analysis Inter-region gene correlations results for the combined dataset and split between hearing and deaf birds
Genes (1106): AACS, AASDH, ABCA1, ABCC8, ABHD11, ABHD13, ABHD14A, ABHD2, ABL1, ABTB1, ACAD8, ACE, ACSBG2, ACTL6A, ACTR5, ACVRL1, ADARB1, ADCK2, ADCY2, ADCY5, ADCYAP1, ADGRL2, ADNP2, ADORA1, ADORA2A, ADRA2C, AGAP2, AGR2, AK4, AKAP8, ALDH1A2, ALDH4A1, ALG10B, AMBP, AMIGO2, AMN1, ANGPT2, ANKDD1A, ANKFN1, ANKRD26, ANKRD55, ANKRD6, ANOS1, ANXA11, ANXA2, ANXA7, AOAH, AP5S1, APBB1, APLF, AQP1, ARFGAP2, ARHGAP10, ARHGAP22, ARHGAP44, ARL8A, ARMC2, ARMC7, ARSK, ASAH1, ASCC3, ASPG, ASPH, ASS1, ASTN2, ATG14, ATOSB, ATP1A1, ATP1A2, ATP2A3, ATP6V1C2, ATP7A, ATPSCKMT, B3GALT5, B9D1, BAHD1, BANF1, BAX, BAZ1A, BBIP1, BBS2, BBS4, BCL9, BCLAF3, BDNF, BEGAIN, BEND3, BHLHE40, BMPER, BNIP2, BOK, BRD8, BRINP3, BRS3, BRWD1, BSN, BTBD17, BTBD7, BTRC, C1GALT1, C1QL3, C4A, CA10, CA2, CA5A, CACNA1G, CACNA2D3, CACNG4, CACNG5, CADPS2, CALCRL, CALR, CAMK1, CAMK1G, CAMK2G, CANT1, CAPN10, CARHSP1, CARM1, CASD1, CAST, CBFA2T3, CBL, CCDC34, CCDC39, CCDC66, CCDC85C, CCDC88C, CCNG1, CCNT2, CD164L2, CD37, CD38, CD74, CDC14B, CDH18, CDH22, CDH7, CDK5, CDK5RAP1, CDK7, CDKN2AIP, CDO1, CELSR3, CENPH, CENPU, CENPW, CEP20, CEP41, CEP57, CEP83, CEPT1, CERCAM, CERS4, CERS5, CHAC1, CHD1L, CHEK1, CHRM4, CHRNA4, CHST8, CHST9, CHSY3, CIAO2A, CISD3, CKAP2, CLCN6, CLN5, CNEP1R1, CNMD, CNN3, CNOT3, CNTD1, CNTFR, CNTLN, CNTN5, CNTRL, COA8, COCH, COG1, COL23A1, COL6A3, COLGALT1, COMTD1, COPS7A, COQ10B, COQ5, COQ6, CORT, COX11, CPEB2, CPLX3, CPNE7, CPSF7, CRABP1, CRCP, CREB5, CREM, CRH, CRHBP, CRHR2, CRIP1, CROT, CRYL1, CSRP1, CTC1, CTSO, CUL9, CXADR, CYB561A3, CYP46A1, CYP7B1, CYTH1, D2HGDH, DAB2, DACH1, DACH2, DACT2, DALRD3, DAPK1, DAPK3, DBT, DCAF1, DCP2, DCTD, DCTN1, DDX59, DEF8, DEPTOR, DHRSX, DHX35, DIRAS2, DISP3, DLK1, DLK2, DLX5, DNAAF10, DNAH8, DNALI1, DOC2B, DOCK1, DOK4, DQX1, DRAP1, DRC8, DRD1, DRD2, DROSHA, DSEL, DTX1, DUS4L, DUSP1, DUSP19, DYNC2H1, DYNC2I2, DYNC2LI1, DYRK4, EARS2, ECE1, ECE2, ECHDC3, EDC4, EDEM1, EDNRA, EED, EFHD2, EFNB1, EFNB2, EGFR, EGR1, EGR2, ELAC1, ELAPOR2, ELOB, ELP2, EMCN, EMX2, ENDOV, ENKD1, ENKUR, ENOX1, ENTPD3, EPB41L1, EPB41L5, EPHB1, EPHB3, EPHX4, ERCC5, ESCO1, ESS2, EXD3, EXOC8, EXOG, EXOSC3, F2RL3, FAAP100, FABP3, FADS1, FAH, FAM149A, FAM151B, FAM163B, FAM219B, FARP2, FARS2, FASTK, FBXO21, FBXO32, FBXO33, FCHO2, FDFT1, FDPS, FDXACB1, FEZF2, FGF1, FGF10, FGF13, FIG4, FKBP1B, FMN1, FMOD, FN1, FNDC9, FOLH1, FOXK2, FRMD3, FRMD4B, FRMD6, FRMPD3, FSD2, FUCA2, GAB1, GAB2, GABPA, GABRA3, GABRG3, GALE, GALK2, GALNT16, GALNT9, GALT, GAREM2, GAS6, GATM, GBA2, GCHFR, GCNA, GDA, GDAP1L1, GDE1, GEMIN4, GEN1, GET3, GFAP, GGT5, GID4, GIN1, GINM1, GJB6, GJD2, GK, GLDC, GLRA2, GLRA3, GLT8D1, GNG3, GNG4, GNL3, GPAA1, GPC3, GPR78, GPRIN1, GPRIN3, GPSM1, GRAMD4, GRB10, GRIA1, GRIK1, GRIK2, GRM2, GRM8, GRP, GSDME, GSG1L, GSN, GSTA2, GSTA3, GTF2E1, GTF2IRD1, GTF3C3, GTF3C6, HACE1, HAT1, HAUS8, HDAC10, HECTD3, HEXIM1, HEY1, HGSNAT, HHAT, HHATL, HHLA2, HIC2, HINFP, HMGXB3, HOMER2, HPCAL4, HPS1, HS3ST2, HS6ST3, HSPB7, HTR1F, HTRA1, HUWE1, HYCC1, IAPP, ID2, IFI30, IFT46, IFT88, IGF2, IGHMBP2, IGSF21, IGSF3, IL13RA2, IL17D, IL1RAPL1, IL34, IL4R, ILDR2, ILK, IMP4, INCENP, INF2, INHBB, INO80D, INPP5F, INTS6, INTS7, IQUB, IRAG1, IRAG2, IRAK2, IRS2, ITFG2, ITGB5, ITIH5, ITPKA, ITPKB, ITPRID2, JAK1, JAKMIP3, JAM3, KAT14, KAT8, KATNAL1, KCNA5, KCNA6, KCND3, KCNF1, KCNG3, KCNH5, KCNH7, KCNJ10, KCNJ11, KCNJ6, KCNK12, KCNK13, KCNK2, KCNK3, KCNQ5, KCNS1, KCNT2, KCTD15, KCTD8, KHDRBS3, KHK, KIAA0753, KIAA0825, KIFC3, KIN, KIRREL3, KIZ, KLF15, KLF9, KLHL23, KLHL28, KLHL36, KLHL4, KRT14, LAMB2, LAMC1, LAMTOR3, LAP3, LARP1B, LARS2, LCP1, LDB2, LEF1, LEMD2, LGALS1, LHFPL6, LIPG, LMNB2, LMO1, LMTK2, LNX2, LPAR4, LPCAT2, LPCAT3, LPL, LRIG2, LRRC28, LRRC3B, LRRC40, LRRC42, LRRC4B, LRRC55, LRRC75B, LRRIQ1, LRRK2, LRTM2, LSP1, LSS, LYPD1, LYSMD2, LYSMD4, MAD2L1, MAGI3, MAGT1, MAN1A1, MAOA, MAP3K12, MAP3K20, MAPK11, MAPK4, MAPKAPK3, MAPKAPK5, MARS2, MBD4, MCAM, MCC, MCL1, MCTP2, MCUB, MDFIC, MED1, MED22, MED23, MED26, MEF2B, MEGF11, METAP1, METRNL, METTL21A, METTL23, METTL26, MEX3A, MFAP4, MFSD8, MGAT4A, MGAT4C, MICAL1, MID1, MIOS, MIS18A, MKX, MMP17, MN1, MNS1, MPHOSPH9, MPPED2, MRE11, MRPL37, MRPL9, MRPS16, MSH3, MTAP, MTERF2, MTHFR, MTMR14, MYCN, MYOC, MYOM2, NADSYN1, NANP, NAPRT, NCALD, NDE1, NDST3, NDST4, NECAB2, NECTIN3, NEDD9, NEURL1, NEURL1B, NEUROD1, NEUROD6, NFIX, NFKBIA, NFXL1, NID1, NINJ2, NKAIN2, NLN, NMD3, NMRK2, NOL4, NOL9, NOTCH2, NOTUM, NPEPL1, NPHP1, NPY, NPY1R, NPY2R, NR2E1, NR2F2, NR4A2, NR4A3, NRBP2, NRIP3, NRN1, NRN1L, NRP1, NSMCE2, NTNG1, NTS, NTSR1, NUDT1, NUDT15, NUDT19, NUFIP1, NUP133, NUP155, NUP37, OFD1, OLFM2, OLFML2A, ONECUT1, OPRL1, ORC3, OSBPL10, OSBPL3, OSMR, PABPC4, PAF1, PAK4, PAK6, PAPLN, PARL, PARP16, PARS2, PASK, PCBD1, PCBP3, PCDH18, PCLAF, PCTP, PCYOX1L, PDCD2L, PDE4DIP, PDE8A, PDE9A, PDGFB, PEX1, PEX3, PFKFB3, PGAP3, PGD, PGLS, PGM2, PGM3, PHF21B, PHLDA2, PHOSPHO2, PHTF1, PIGB, PIGC, PIGQ, PIGU, PIH1D1, PIK3CD, PIK3IP1, PIK3R2, PIK3R6, PIP5K1B, PKIB, PLA2G12A, PLA2G6, PLCD1, PLCXD3, PLEC, PLEKHA7, PLEKHA8, PLK2, PLK3, PLPP4, PLPP7, PLXNA4, PM20D1, PMP2, PMP22, POFUT3, POLE2, POLR1E, POLR2D, PORCN, PPFIBP2, PPHLN1, PPIC, PPIF, PPL, PPM1H, PPP1R10, PPP1R1B, PPP1R1C, PPP2R1A, PPP4R4, PPRC1, PRDM11, PRDM8, PRELP, PRICKLE1, PRICKLE2, PRKAA1, PRMT3, PRMT9, PROCA1, PRPF18, PRR5, PRR7, PRRT3, PRSS12, PSMB3, PSMB5, PSMG1, PTCHD4, PTER, PTGES3L, PTGFR, PTK2B, PTPN14, PTPRF, PTPRK, PTPRR, PTPRU, PTTG1, PUM3, PUS1, PXDC1, QPCT, QTMAN, RAB23, RAB3B, RABL3, RAD1, RAD51AP1, RAD51D, RAP1GAP2, RAPGEF2, RARB, RARRES2, RASAL2, RASD2, RASGEF1C, RASGRP1, RASL11A, RASL11B, RASSF9, RBM24, RBM43, RCBTB2, RCCD1, RD3, RDH10, REEP3, REPS2, RERGL, REXO4, RFNG, RGS10, RGS12, RGS16, RGS20, RGS6, RGS7BP, RGS9, RHBDL3, RHOJ, RHOT2, RHOU, RIC1, RIOX2, RIT2, RMI2, RND3, RNF103, RNF126, RNF144B, RNF6, RNLS, RORB, RPA2, RPF2, RPL18, RPL19, RPL36A, RPL7L1, RPN2, RPP21, RPRM, RPS19, RPS26, RPS9, RRP36, RSAD1, RSPH1, RSPO2, RSPO3, RTN4R, RTN4RL1, RTN4RL2, RUFY3, RWDD4, RYR3, S100A10, S100A13, S100B, SAMD10, SANBR, SARS2, SATB1, SAV1, SCCPDH, SCN3B, SCNN1G, SCUBE1, SCYL3, SDAD1, SDC1, SDR39U1, SEC22A, SEC24A, SEH1L, SEL1L3, SEMA3D, SEMA3F, SEMA4A, SEMA5A, SENP2, SEPHS1, SEPTIN12, SERF2, SERPINB10, SEZ6, SGPP1, SGSM1, SH2B1, SH3RF3, SHC2, SHC3, SHISA6, SHMT2, SIN3A, SIRAL1, SIRT1, SIX3, SKA3, SLC11A1, SLC12A9, SLC16A3, SLC17A6, SLC25A1, SLC25A4, SLC25A42, SLC30A4, SLC35B3, SLC35E2B, SLC37A2, SLC38A10, SLC39A11, SLC43A2, SLC46A3, SLC4A3, SLC4A8, SLC5A6, SLC61A1, SLC6A15, SLC71A1, SLC7A14, SLC7A3, SLF2, SLIT3, SLX9, SMAD7, SMCHD1, SMCO4, SMOC1, SNCA, SNCG, SNIP1, SNX8, SORCS1, SORCS3, SOX3, SOX5, SPATA13, SPC25, SPG21, SPHKAP, SPNS2, SPPL3, SPRTN, SPRY1, SPRY2, SPSB3, SQOR, SRGAP1, SRR, SS18, SSBP4, SST, SSTR3, ST3GAL2, ST6GAL1, ST6GALNAC5, ST8SIA6, STAMBPL1, STK17B, STK38, STK39, STRIP2, STUM, STX18, SUCLG2, SUMF2, SUPT16H, SUPT20H, SUPT3H, SUPT7L, SYDE2, SYNC, SYNE2, SYNPO, SYT10, SYT6, TAB2, TAC1, TADA1, TAF1D, TAF4, TAFA2, TAGLN2, TAPT1, TBC1D1, TBC1D16, TBCK, TBP, TBR1, TBX3, TCEANC2, TCF7L2, TCIRG1, TDRP, TENT4A, TESK2, TET3, TGM4, THAP5, THG1L, THRB, TIMCC, TIMM10B, TIMM44, TIPARP, TIPE1, TIPE3, TIRAP, TK2, TLE4, TMA7, TMCC2, TMCO6, TMEFF1, TMEM100, TMEM130, TMEM163, TMEM169, TMEM192, TMEM200A, TMEM218, TMEM259, TMEM35B, TMEM41B, TMEM47, TMEM51, TMEM61, TMEM68, TMPO, TNFAIP8, TNK2, TOX, TOX4, TP53RK, TPD52L1, TPMT, TPPP3, TRAF1, TRAK2, TRARG1, TRIM14, TRIM46, TRIR, TRMT13, TRPC4, TRPM3, TSPAN18, TSPAN2, TTC14, TTC17, TTPAL, TUBA1C, TUBB6, TUBD1, TUBGCP5, TXNL4B, U2AF2, UBA6, UBAC2, UBE2T, UBFD1, UBXN7, UCK1, UGDH, UGGT1, UIMC1, UNC13B, UNC50, UNC5A, UNC5C, UPP1, UROS, USF1, USH2A, USP40, USPL1, UTP18, UTP20, UVRAG, VAMP8, VCL, VEZT, VIP, VIPAS39, VRK1, VTA1, VWC2, WDR24, WDR54, WDR75, WDR83, WIPF3, WLS, WSB1, XIAP, XKRX, XYLT1, YAP1, YBX3, YKT6, YOD1, YPEL4, ZBTB11, ZBTB21, ZBTB42, ZBTB44, ZBTB48, ZCCHC4, ZCCHC8, ZCCHC9, ZDBF2, ZDHHC15, ZDHHC16, ZDHHC2, ZDHHC20, ZDHHC23, ZDHHC8, ZFAND4, ZFC3H1, ZMAT4, ZMIZ2, ZNF180, ZNF217, ZNF385B, ZNF414, ZNF423, ZNF516, ZNF518A, ZNF609, ZNF800, ZNHIT3, ZNRF3, ZSWIM7, ZSWIM8, ZZZ3

Column: elife-85970-supp5.xlsx-Intact_vs_Deaf_differential_co-gene_id
Genes (1149): AACS, AASDH, ABCA1, ABCC8, ABHD11, ABHD13, ABHD14A, ABHD2, ABL1, ABTB1, ACAD8, ACE, ACSBG2, ACTL6A, ACTR5, ACVRL1, ADARB1, ADCK2, ADCY2, ADCY5, ADCYAP1, ADGRA3, ADGRL2, ADNP2, ADORA1, ADORA2A, ADRA2C, ADSS1, AGAP2, AGPAT4, AGR2, AHNAK2, AIFM3, AK4, AKAP17A, AKAP8, ALDH1A2, ALDH4A1, ALG10B, ALKBH2, AMBP, AMIGO2, AMN1, ANGPT2, ANKDD1A, ANKFN1, ANKRD55, ANKRD6, ANOS1, ANXA11, ANXA2, ANXA5, ANXA7, AOAH, AP4E1, AP5S1, APBB1, ARFGAP2, ARFGAP3, ARHGAP10, ARHGAP19, ARHGAP22, ARHGAP44, ARL8A, ARMC2, ARMC7, ARSK, ASAH1, ASCC3, ASPG, ASPH, ASS1, ATG14, ATG4A, ATOSB, ATP13A2, ATP1A2, ATP2A3, ATP6V1C2, ATP7A, ATPSCKMT, B3GALT5, B9D1, BAHD1, BANF1, BAX, BAZ1A, BBIP1, BBS2, BBS4, BCL9, BDNF, BEGAIN, BEND3, BMPER, BNIP2, BOK, BRD8, BRINP3, BRS3, BRWD1, BSN, BTBD17, BTBD7, BTRC, BYSL, C1GALT1, C1QL3, C4A, CA10, CA2, CA5A, CA7, CA8, CACNA1G, CACNA2D3, CACNG4, CACNG5, CALCRL, CALR, CAMK1, CAMK1G, CAMK2G, CANT1, CAPN10, CARHSP1, CARM1, CASD1, CAST, CBFA2T3, CBL, CC2D1B, CCDC12, CCDC177, CCDC34, CCNG1, CCNT2, CD164L2, CD37, CD38, CD74, CDC14B, CDH18, CDH22, CDH7, CDH9, CDK5, CDK5RAP1, CDK7, CDKN2AIP, CDO1, CDYL2, CELSR1, CELSR3, CENPH, CENPU, CENPW, CEP104, CEP20, CEP41, CEP57, CEP83, CEPT1, CERCAM, CERS4, CHAC1, CHAF1A, CHAMP1, CHD1L, CHEK1, CHRM4, CHRNA4, CHST8, CHST9, CHSY3, CIAO2A, CISD3, CKAP2, CLCN6, CLN5, CNEP1R1, CNMD, CNN3, CNOT3, CNTD1, CNTFR, CNTLN, CNTRL, COA8, COCH, COG3, COL23A1, COL6A3, COLGALT1, COMTD1, COPS7A, COQ10B, COQ5, COQ6, CORT, COX11, CPEB2, CPLX3, CPNE2, CPNE7, CPSF7, CRABP1, CRCP, CREB5, CREM, CRH, CRHBP, CRHR2, CRIP1, CROT, CRYL1, CSNK2A2, CSRP1, CTC1, CTSO, CUL9, CUX2, CXADR, CYB561A3, CYP46A1, CYP7B1, CYTH1, D2HGDH, DAB2, DACH1, DACH2, DACT2, DALRD3, DAPK1, DAPK3, DBT, DCAF1, DCP2, DCTD, DDX54, DEF8, DHRSX, DHX35, DIDO1, DIRAS2, DISP3, DLK1, DLK2, DLX5, DNAAF10, DNAH8, DNAJC13, DNALI1, DNASE2B, DOC2B, DOCK1, DOCK4, DOK4, DPF3, DQX1, DRAP1, DRC8, DRD1, DRD2, DROSHA, DSEL, DTX1, DTX2, DUS4L, DUSP1, DUSP10, DUSP12, DUSP19, DYNC2H1, DYNC2I2, DYNC2LI1, DYRK4, EARS2, ECE1, ECE2, ECHDC3, EDC4, EDEM1, EDNRA, EED, EEPD1, EFHD2, EFNB1, EFNB2, EGFR, EGR1, EGR2, ELAC1, ELAPOR2, ELFN2, ELP2, EMCN, EMX2, ENDOV, ENKD1, ENKUR, ENOX1, ENTPD3, EPHB3, EPHX4, ERCC5, ESCO1, ESS2, EXD3, EXOC8, EXOG, EXOSC3, F2RL3, FAAP100, FADS1, FAH, FAM151B, FAM163B, FAM184B, FAM219B, FARS2, FASTK, FBXO21, FBXO32, FBXO33, FCHO2, FDFT1, FDPS, FDXACB1, FDXR, FEZF2, FGD3, FGF1, FGF10, FGF13, FIG4, FIGN, FMN1, FMOD, FN1, FN3KRP, FNDC9, FOLH1, FRMD3, FRMD4B, FRMD6, FRMPD3, FSD2, FUCA2, GAB1, GAB2, GAB3, GABPA, GABRA3, GALE, GALK2, GALNT16, GALT, GAS6, GATM, GBA2, GCHFR, GCNT7, GDA, GDAP1L1, GDE1, GEMIN4, GEN1, GET3, GFAP, GFRA4, GGT5, GID4, GIN1, GINM1, GJB6, GJD2, GK, GLA, GLDC, GLRA2, GLRA3, GLT8D1, GNG3, GNG4, GNL3, GOLM1, GPAA1, GPC3, GPR78, GPRIN1, GPRIN3, GPSM1, GRAMD1B, GRAMD4, GRB10, GRIA1, GRIK1, GRIK2, GRM2, GRP, GSDME, GSG1L, GSN, GSR, GSS, GSTA2, GTF2E1, GTF2IRD1, GTF3C3, GTF3C6, GTPBP8, HACE1, HAP1, HAT1, HAUS8, HDAC10, HECTD3, HEXA, HEXIM1, HEY1, HGSNAT, HHAT, HHATL, HHLA2, HIC2, HINFP, HMGXB3, HOMER2, HPCAL4, HPS1, HS3ST1, HS3ST2, HS6ST3, HSPB7, HTR1F, HTR2A, HTRA1, HUWE1, HYCC1, IAPP, ID2, IFI30, IFT46, IFT88, IGF2, IGHMBP2, IGSF21, IGSF3, IL13RA2, IL17D, IL1RAPL1, IL34, IL4R, ILDR2, ILK, IMP4, INCENP, INF2, INHBB, INO80D, INPP5F, INTS1, INTS2, INTS6, INTS7, IQUB, IRAG2, IRAK2, IRS2, ITFG2, ITGB5, ITIH5, ITPKA, ITPKB, ITPRID2, JAG2, JAK1, JAKMIP3, JAM3, KAT14, KAT8, KATNAL1, KCNA5, KCNA6, KCND3, KCNE4, KCNF1, KCNH5, KCNH7, KCNJ10, KCNJ11, KCNJ6, KCNK12, KCNK13, KCNK2, KCNK3, KCNQ5, KCNS1, KCNT2, KCTD15, KCTD8, KHDRBS3, KHK, KIAA0753, KIAA0825, KIFC3, KIRREL3, KITLG, KIZ, KLF15, KLF8, KLF9, KLHL23, KLHL28, KLHL36, KLHL4, KRT14, LAMB2, LAMC1, LAP3, LARP1B, LARS2, LDB2, LEF1, LEMD2, LGALS1, LHFPL6, LIPG, LMO1, LMTK2, LNX2, LPAR4, LPCAT3, LRIG2, LRRC28, LRRC3B, LRRC40, LRRC42, LRRC55, LRRC75B, LRRIQ1, LRRK1, LRTM2, LSP1, LSS, LYPD1, LYSMD2, LYSMD4, MAD2L1, MAFF, MAGI3, MAGT1, MAN1A1, MAN2A1, MAOA, MAP3K12, MAP3K20, MAPK11, MAPK4, MAPKAPK3, MAPKAPK5, MARS2, MBD4, MCAM, MCC, MCTP2, MCUB, MDFIC, MED1, MED22, MED23, MED26, MED4, MEF2B, METAP1, METRNL, METTL21A, METTL26, METTL9, MEX3A, MFAP4, MGAT4A, MGAT4C, MGAT5B, MICAL1, MINAR1, MIOS, MIS18A, MKX, MMP17, MN1, MNS1, MPPED2, MRE11, MRPL37, MRPL9, MRPS16, MSANTD3, MSH3, MTAP, MTERF2, MTHFR, MTMR14, MYCN, MYO16, MYOM2, NADSYN1, NANP, NAPRT, NCALD, NDE1, NDNF, NDST3, NDST4, NECAB2, NECTIN3, NEDD9, NEK6, NEURL1, NEURL1B, NEUROD1, NEUROD6, NFIX, NFKBIA, NFXL1, NID1, NINJ2, NLN, NMD3, NMRK2, NOL4, NOL8, NOL9, NOTCH2, NOTUM, NPEPL1, NPHP1, NPY, NPY1R, NPY2R, NR2E1, NR2F2, NR4A3, NRBP2, NRIP3, NRN1, NRN1L, NRP1, NSMCE2, NTNG1, NTS, NTSR1, NUDT1, NUDT15, NUDT19, NUFIP1, NUP133, NUP37, NXPE3, OFD1, OLFM2, OLFML2A, ONECUT1, OPRL1, ORC3, OSBPL10, OSBPL3, OSMR, OTULIN, PABPC4, PAF1, PAK4, PAK6, PAPLN, PARD6A, PARL, PARP16, PARS2, PASK, PCBD1, PCBP3, PCDH18, PCLAF, PCTP, PCYOX1L, PDCD2L, PDE1A, PDE4DIP, PDE8A, PDE9A, PDGFB, PDGFC, PEX1, PEX3, PFKFB3, PGAP3, PGD, PGLS, PGM2, PGM3, PHF21B, PHLDA2, PHOSPHO2, PHTF1, PIANP, PIGB, PIGC, PIGQ, PIGU, PIH1D1, PIK3C2A, PIK3CD, PIK3IP1, PIK3R2, PIK3R6, PKIB, PKIG, PLA2G6, PLCD1, PLCXD3, PLD1, PLEC, PLEKHA7, PLEKHA8, PLK2, PLK3, PLPP4, PLXNA4, PM20D1, PMP2, PMP22, POLD3, POLE2, POLR1E, PORCN, PPHLN1, PPIC, PPIF, PPIL2, PPM1H, PPOX, PPP1R10, PPP1R1B, PPP1R1C, PPP4R4, PPRC1, PRDM11, PRDM8, PRELP, PRICKLE1, PRKAA1, PRMT3, PRMT9, PROCA1, PRPF18, PRR5, PRR7, PRRT3, PRSS12, PSMB3, PSMB5, PSMG1, PTCHD4, PTER, PTGES3L, PTGFR, PTGR3, PTK2B, PTPN14, PTPRF, PTPRK, PTPRR, PTPRU, PTTG1, PUM3, PUS1, PXDC1, PXMP4, PYURF, QPCT, QTMAN, RAB23, RAB3B, RAB43, RABL3, RAD1, RAD51AP1, RALGPS1, RAP1GAP2, RAPGEF2, RARRES2, RASAL2, RASD2, RASGEF1C, RASGRP1, RASL11A, RASL11B, RASSF9, RBM24, RBM43, RCBTB2, RCCD1, RD3, RDH10, REPS2, RERGL, REXO4, RFNG, RGS10, RGS12, RGS16, RGS19, RGS20, RGS6, RGS7BP, RGS9, RHBDL3, RHOJ, RHOT2, RIC1, RIOX2, RMI2, RND3, RNF103, RNF126, RNF144A, RNF144B, RNF6, RNLS, ROBO1, RORB, RPA2, RPF2, RPL18, RPL19, RPL7L1, RPN2, RPP21, RPRM, RPS26, RPS9, RRM2B, RRP36, RSAD1, RSPH1, RSPO2, RSPO3, RTN4R, RTN4RL1, RTN4RL2, RUFY3, RYR3, S100A10, S100A13, S100B, SAMD10, SARS2, SATB1, SAV1, SCCPDH, SCN3B, SCNN1G, SCUBE1, SCYL3, SDAD1, SDC1, SDR39U1, SEC22A, SEC24A, SEH1L, SELENBP1, SEMA3D, SEMA3F, SEMA4A, SEMA5A, SENP2, SEPHS1, SERF2, SERPINB10, SETDB1, SEZ6, SGMS2, SGPP1, SGSM1, SH3RF3, SHC2, SHC3, SHISA6, SHMT2, SIL1, SIN3A, SIRAL1, SIRT1, SIX3, SKA3, SLC11A1, SLC12A9, SLC15A4, SLC16A3, SLC17A6, SLC25A1, SLC25A4, SLC25A42, SLC30A1, SLC30A4, SLC35B3, SLC37A2, SLC38A10, SLC39A11, SLC43A2, SLC46A3, SLC4A11, SLC4A3, SLC4A8, SLC5A6, SLC61A1, SLC6A15, SLC71A1, SLC7A14, SLC7A3, SLF2, SLIT3, SLX9, SMAD7, SMCHD1, SMCO4, SMOC1, SMPD4, SNCA, SNCG, SNIP1, SNX8, SNX9, SORCS1, SORCS3, SOWAHC, SOX3, SOX5, SPATA13, SPC25, SPG21, SPHKAP, SPNS2, SPPL3, SPRTN, SPRY1, SPRY2, SPSB3, SQOR, SRGAP1, SRR, SS18, SSBP4, SST, ST18, ST3GAL2, ST6GAL1, ST6GALNAC5, STAMBPL1, STK17B, STK38, STK39, STRIP2, STUM, STX18, SUCLG2, SUMF2, SUPT16H, SUPT20H, SUPT3H, SUPT7L, SVIL, SYDE2, SYNC, SYNDIG1L, SYNE2, SYNM, SYNPO, SYT10, SYT17, SYT6, TAB2, TAC1, TADA1, TAF1D, TAF4, TAFA1, TAFA2, TAGLN2, TAPT1, TBC1D1, TBC1D16, TBCK, TBP, TBR1, TBX3, TCEANC2, TCF7L2, TCIRG1, TDRP, TENT4A, TESK2, TET3, TGM4, TGS1, THAP5, THG1L, THRB, TIMCC, TIMM10B, TIMM44, TIPARP, TIPE1, TIPE3, TIRAP, TJAP1, TK2, TLE4, TLN1, TMCC2, TMCO6, TMEFF1, TMEM100, TMEM130, TMEM163, TMEM169, TMEM192, TMEM200A, TMEM218, TMEM35B, TMEM41B, TMEM47, TMEM51, TMEM61, TMPO, TNFAIP8, TNFRSF19, TNK2, TOX, TOX4, TPD52L1, TPMT, TPPP3, TPRN, TRAF1, TRAF6, TRAK2, TRARG1, TRIM14, TRIM46, TRIR, TRMT13, TRMT2A, TRPC4, TRPM3, TSHZ1, TSPAN18, TSPAN2, TTC14, TTC17, TTC39B, TTC7A, TTPAL, TUBB6, TUBD1, TUBGCP5, TXNL4B, TYW2, U2AF2, UBA6, UBAC2, UBE2T, UBFD1, UBXN7, UGGT1, UIMC1, UNC119B, UNC13B, UNC50, UNC5A, UNC5C, UPP1, UROS, USF1, USH2A, USP40, USPL1, UTP18, UTP20, VAMP8, VCL, VEZT, VIP, VIPAS39, VRK1, VTA1, VWC2, WDR24, WDR54, WDR75, WIPF3, WLS, WRNIP1, WSB1, XIAP, XKRX, XYLT1, YAP1, YBX3, YKT6, YOD1, ZBTB11, ZBTB21, ZBTB42, ZBTB44, ZBTB48, ZCCHC4, ZCCHC8, ZCCHC9, ZDBF2, ZDHHC15, ZDHHC16, ZDHHC2, ZDHHC20, ZDHHC23, ZDHHC8, ZFAND4, ZFC3H1, ZFPM2, ZGPAT, ZMAT4, ZMIZ2, ZNF180, ZNF217, ZNF385B, ZNF414, ZNF503, ZNF516, ZNF518A, ZNF609, ZNF654, ZNF703, ZNF710, ZNF800, ZNHIT3, ZSWIM7, ZSWIM8, ZZZ3
